Source: Rummagene, which extracts columns of genes from supplementary tables. Genes are given as human symbols even where the study used another organism, and not in the table's order.

Genes (7): IL10 IL5 IL13 IL6 CXCL8 IL4 IL17A
Column: copd-12-1363.nxml--Log_cytokines
Caption: Tables 3 and **4**  Results of linear regression models before and after adjustment for potential cofounders of the association between exposure to PM2.5 and cytokine levelsExposure levelβIL4IL5IL6IL8IL10IL13IL17TNFαIFNγ

Paper: PMC5426466
